Paper: PMC11197107
Gene lists read by software from the paper's tables and supplementary files (Rummagene). Names were converted to human gene symbols, whatever the organism studied; row order is not kept.

Column: NIHMS2000466-supplement-1.pdf-25-BCA1
Genes (23): C5, CCL17, CCL2, CCL5, CSF2, CSF3, CXCL1, CXCL12, CXCL9, ICAM1, IL10, IL13, IL16, IL17A, IL2, IL27, IL3, IL4, IL5, IL6, IL7, TIMP1, TREM1
